Paper: PMC4002480 (part 1 of 5)
Gene lists read by software from the paper's tables and supplementary files (Rummagene). Names were converted to human gene symbols, whatever the organism studied; row order is not kept.

Column: pone.0095987.s002.xlsx-WT_ERalpha_E2_Regulated_Genes-Upregulated_with_Estrogen
Caption: modes of estrogen action are preserved, a total of 4353 estrogen-regulated genes were identified (**Table S1**)  Complete gene lists of the estrogen-regulated genes from the 3 ERα variants in this study. The estrogen-regulated genes from the wildtype ERα, ERE-dependent, and Nuclear-only ERα variants (from Fig. 2A) are listed in each respective tab. The gene name, accession numbers, fold-change with estrogen (FC), p-value and false discovery rate (FDR) are indicated.(XLSX)  Click here for additional data file
Genes (1823): A4GALT, AADAT, AAGAB, AAMDC, ABAT, ABCB9, ABCD1, ABCG2, ABHD17C, ABHD2, ABHD5, ABLIM3, ABRAXAS2, ABTB2, ACADSB, ACBD5, ACER2, ACER3, ACKR3, ACOX1, ACSL1, ACSS1, ACTA1, ACTR2, ACTR6, ACYP1, ADA, ADAM8, ADAM9, ADAMTS14, ADAMTS15, ADAMTSL2, ADAMTSL5, ADAR, ADARB1, ADCK2, ADD2, ADGRB2, ADGRE2, ADGRG1, ADGRG5, ADM2, ADORA1, ADORA2A, ADRA2B, ADRA2C, AFAP1L1, AFF1, AGAP3, AGPAT2, AGPAT4, AHCYL1, AHDC1, AHNAK2, AHRR, AIF1L, AIG1, AIRIM, AKAP1, AKAP5, AKAP8, AKNA, AKR7L, ALAD, ALAS1, ALDH1A3, ALDH3A2, ALDH3B2, ALKBH5, ALOX15, ALOX5AP, ALOXE3, ALPG, ALPL, ALPP, ALS2CL, ALX4, AMMECR1, AMOTL1, AMOTL2, AMPD3, AMZ1, ANAPC16, ANGPTL2, ANGPTL4, ANK3, ANKRD1, ANKRD13A, ANKRD18B, ANKRD33B, ANKRD63, ANKZF1, ANO7, ANOS1, ANP32E, ANPEP, ANXA2R, ANXA9, AP1S3, AP3S1, APLN, APOA4, APOL6, APOLD1, APPL1, AQP1, AQP3, AQP5, ARC, ARF6, ARFGAP3, ARHGAP40, ARHGEF10L, ARHGEF16, ARHGEF18, ARID3C, ARID4A, ARID5A, ARK2N, ARL1, ARL15, ARL3, ARL4C, ARL8B, ARMC7, ARRB1, ARRDC2, ARSI, ASAH1, ASAP2, ASB13, ASB2, ASIC1, ASPH, ASPNAT, ATF1, ATG16L1, ATG9B, ATOH8, ATP13A2, ATP13A3, ATP1B1, ATP2A3, ATP2B4, AVPI1, B2M, B3GNT5, B3GNT7, B4GALT1, BAG1, BAG3, BAG5, BAHCC1, BAHD1, BAIAP2, BAIAP3, BBOF1, BCAR1, BCAS4, BCCIP, BCL10, BCL2L11, BCL3, BCL6, BCL7A, BCL9L, BCLAF3, BCOR, BCORL1, BCR, BDKRB2, BEGAIN, BHLHE40, BHLHE41, BIK, BIN1, BKGD, BLOC1S2, BLOC1S6, BLVRA, BMAL1, BMF, BMP1, BMP6, BMP8A, BMP8B, BMPR1A, BNC1, BNIP3L, BRCC3, BRD1, BRD3, BRD3OS, BRK1, BRMS1, BRSK1, BRWD1, BTNL9, C10orf90, C11orf86, C11orf96, C14orf132, C1QTNF1, C1QTNF6, C1orf216, C22orf23, C22orf39, C2CD2, C2CD4A, C2orf72, C3, C3orf62, C3orf80, C6orf132, C8orf58, C9orf72, C9orf78, CA12, CABLES1, CABLES2, CABP7, CACNA1G, CACNA1I, CACNG4, CALCOCO2, CALM1, CALM2, CALU, CAMK2A, CAMK2G, CAMK2N1, CAMKK1, CAMKV, CAMSAP1, CAPN2, CAPN5, CAPN7, CARD10, CARD9, CARHSP1, CASKIN1, CASKIN2, CASP3, CASP7, CASQ1, CASTOR1, CASZ1, CBARP, CBFA2T3, CBX4, CCDC136, CCDC138, CCDC85C, CCDC88B, CCDC88C, CCDC91, CCN4, CCN5, CCNA1, CCNC, CCND1, CCNE1, CCNJL, CCR7, CCSAP, CD109, CD1D, CD248, CD34, CD58, CD59, CD82, CD83, CD9, CDC34, CDC42EP4, CDCA4, CDK5, CDK5R1, CDKN1C, CDKN2AIP, CDKN2D, CDR2L, CDS2, CDT1, CDV3, CDX1, CDX2, CEBPA, CEBPB, CEBPG, CENPK, CENPU, CEP104, CEP15, CEP20, CEP70, CEP89, CERK, CERS1, CFAP184, CGNL1, CHAC1, CHD7, CHD9, CHKA, CHMP5, CHPT1, CHRM4, CHRNA3, CHRND, CHST1, CHST15, CHST2, CHST8, CHSY1, CIBAR1, CILP2, CISH, CKB, CLASP2, CLCF1, CLCN2, CLCN4, CLCNKA, CLDN4, CLIC4, CLK4, CLMP, CLN5, CLN8, CMC4, CMKLR1, CNIH1, CNNM4, COA8, COG6, COL16A1, COL6A3, COL9A3, COMMD10, COMP, COPS4, CORO1A, CORO6, COX11, COX16, COX6B2, COX7A2, COX7A2L, CPEB4, CPN2, CPT1A, CPTP, CPZ, CRABP2, CRACR2B, CRAMP1, CRB2, CREB3L3, CRHBP, CRIP1, CRIPT, CRISPLD2, CRKL, CRLF1, CRYBG2, CRYZL1, CSDE1, CSF1, CSF2RB, CSTB, CTRL, CTSZ, CUEDC1, CWF19L1, CX3CL1, CXCL14, CXCR5, CXXC5, CYGB, CYP1A1, CYP1B1, CYP26B1, CYP27B1, CYP2S1, CYP51A1, CYTH1, CYTH4, DAB2IP, DAGLA, DAPK2, DAXX, DCUN1D2, DCUN1D5, DDA1, DDX17, DDX5, DENND2A, DENND2C, DENND3, DEPP1, DGKD, DGKE, DHRS3, DHRSX, DHX32, DHX40, DIPK1B, DIRAS1, DIXDC1, DLGAP3, DLK2, DLL1, DLL4, DLX1, DLX2, DLX3, DLX4, DLX5, DLX6, DMKN, DNAAF19, DNAAF3, DNAJA4, DNAJC18, DNASE1L2, DNMBP, DOK4, DOK7, DOT1L, DPM1, DPY19L4, DRAM2, DTX1, DUSP2, DUSP7, DUSP9, DVL1, DYNLT3, DYRK1A, DZIP3, EBF2, EBF3, EBPL, ECE1, ECEL1, EDN2, EEF1AKMT2, EEF1AKMT3, EEIG1, EEPD1, EFHD1, EFNA2, EFNA3, EFNB1, EGR3, EHD1, EHD4, EIF3A, EIF4H, ELAVL3, ELF1, ELF3, ELF4, ELFN1, ELFN2, ELL, ELMOD2, ELOVL6, ELP5, EMC2, EMC3, EMC8, EME2, EML1, EMP1, EMP2, EMX1, ENAH, ENDOD1, ENDOU, ENG, ENTPD2, EPAS1, EPB41L1, EPHA2, EPHA4, EPHB3, EPOP, EPS15, ERCC6, ERO1B, ERRFI1, ESRRA, ETS2, EVPL, EXOC3L1, EXOC6, F12, FABP3, FAHD1, FAM107B, FAM167A, FAM169A, FAM177A1, FAM222A, FAM32A, FAM43A, FAM43B, FAM78A, FAM89B, FBXO31, FBXO34, FCMR, FGF18, FGF19, FGF21, FGF4, FGF8, FGFR1, FGFR3, FHDC1, FHL2, FIGNL2, FITM1, FJX1, FKBP3, FKBP4, FKBP5, FLI1, FLVCR2, FLYWCH1, FMNL1, FNDC11, FOSL2, FOXA1, FOXC2, FOXD2, FOXE3, FOXJ1, FOXK1, FOXL1, FOXL2, FOXO1, FOXP4, FOXS1, FRA10AC1, FRMD8, FUNDC2, FUT4, FUT7, G0S2, GABRB1, GADD45B, GAL3ST1, GALNT1, GALNT7, GATA2, GATA5, GATA6, GATAD2A, GBA2, GBX1, GCC1, GCH1, GCK, GDF7, GDPD3, GDPD5, GEM, GFAP, GFI1, GFPT2, GGCT, GGT5, GID4, GID8, GIPC3, GIT2, GLMN, GLRX5, GLT8D2, GLTP, GLUD1, GLUD2, GM2A, GNA13, GNG10, GNG12, GORASP1, GPATCH11, GPD1L, GPER1, GPR132, GPR153, GPR157, GPR179, GPR20, GPRC5C, GPRIN1, GPRIN2, GPSM2, GRB7, GREM1, GRHL1, GRK2, GRK4, GRK5, GRM2, GRPEL1, GSDMB, GSE1, GSKIP, GTF2A2, GTF2H3, GTF2H5, GYPC, GZF1, HACD2, HAMP, HAP1, HAPLN4, HAPSTR1, HASPIN, HAUS2, HAUS3, HBA1, HCN4, HCRTR1, HEBP2, HEG1, HERC5, HES1, HES6, HES7, HEXIM1, HEYL, HIC1, HID1, HIF1A, HIGD1A, HJURP, HK1, HKDC1, HLA-F, HMGB1, HMGN2, HMOX1, HNRNPA3, HNRNPC, HNRNPH1, HOXA10, HOXA11, HOXA5, HOXA6, HOXA7, HOXA9, HOXC10, HOXC11, HOXC9, HOXD1, HOXD10, HOXD11, HOXD13, HOXD8, HOXD9, HPCAL1, HPCAL4, HPS3, HR, HRH3, HS3ST6, HS6ST1, HSD11B2, HSP90AB1, HSPA14, HSPA2, HSPB7, HSPB8, ICAM1, ICAM5, ICOSLG, IDH1, IDH3A, IER3IP1, IER5L, IFFO1, IFFO2, IFI30, IFITM1, IFITM10, IGDCC3, IGFBP4, IGLON5, IHH, IL11, IL12A, IL16, IL17B, IL17RB, IL2RB, IL4R, IL6R, IMPA2, IMPACT, INHBB, INSM1, INSR, INSYN1, INSYN2B, IP6K3, IPO11, IQCE, IQSEC1, IQSEC2, IQSEC3, IRF1, IRF2, IRF2BPL, IRF4, IRGQ, IRS2, IRX2, IRX3, IRX4, IRX5, ISCA1, ISG20, ISG20L2, ISL2, ISLR2, ITGA1, ITGAE, ITGB3BP, ITGB5, ITGB8, ITPK1, ITPKB, ITPR3, ITPRIP, IVL, IYD, JADE2, JAG2, JAK1, JMJD6, JUNB, JUND, JUP, KANK2, KBTBD11, KCNC1, KCNF1, KCNG3, KCNH2, KCNH3, KCNJ12, KCNJ4, KCNK13, KCNK3, KCNK6, KCNMA1, KCNN1, KCNS3, KCTD11, KCTD21, KCTD5, KCTD6, KDM2A, KDM2B, KDM7A, KGD4, KHK, KIAA0513, KIAA1671, KIF1A, KIF21A, KIF21B, KIF26A, KIF3C, KIF5A, KISS1R, KLF10, KLF13, KLF3, KLF4, KLF9, KLHDC8B, KLHL11, KLHL21, KLHL25, KLHL26, KLK4, KMT5A, KRT13, KRT19, KRT86, KSR1, L2HGDH, LAPTM5, LARP1B, LBH, LCE1B, LCN2, LDB1, LDLRAP1, LEFTY1, LFNG, LGALS3, LGALS4, LGALS9, LGI3, LGR5, LHFPL2, LHX1, LHX2, LHX6, LIFR, LIMS1, LLGL2, LMO2, LONRF2, LOXL4, LPCAT1, LPCAT2, LPGAT1, LPIN1, LPL, LRIG1, LRP11, LRP8, LRR1, LRRC15, LRRC2, LRRC20, LRRC32, LRRC36, LRRC58, LRRC61, LRRC8E, LRRFIP1, LSM5, LTC4S, LTF, LY6K, LZTS1, LZTS2, MADD, MAFA, MAFB, MAFF, MAFK, MANEAL, MAP1LC3B, MAP2K1, MAP3K9, MAP4K3, MAP6D1, MAP7D3, MAPK8, MAPK9, MAPKAPK2, MARCKSL1, MAST3, MAT2A, MATCAP1, MATN1, MATN3, MATR3, MB, MBD4, MBOAT1, MBOAT2, MBP, MCFD2, MCRIP2, MDFIC, MDGA1, MDK, MED26, MEDAG, MEF2A, MEF2D, MEGF9, MEOX1, METRNL, METTL1, MFNG, MFSD12, MFSD8, MGARP, MGAT3, MICOS10, MID1IP1, MIDEAS, MIDN, MIEF1, MIEF2, MIER3, MINAR1, MINDY1, MIOX, MITD1, MKNK2, MKRN1, MLKL, MLLT11, MLXIP, MLXIPL, MMP11, MMP15, MMRN2, MN1, MOAP1, MORF4L1, MOSPD1, MPC1, MPHOSPH10, MPIG6B, MPP1, MPRIP, MRAS, MRFAP1L1, MRGPRF, MRPL1, MRPL19, MRPL21, MRPL22, MRPL47, MRPS17, MSANTD1, MSL1, MSX1, MSX2, MT1A, MT1E, MT1X, MT2A, MTHFR, MTMR10, MTSS2, MTURN, MUC21, MXD1, MXD3, MYB, MYBL1, MYBPC2, MYCN, MYD88, MYH6, MYH7, MYO18A, MYO6, MYOZ3, MYRF, MYT1L, MYZAP, N4BP3, NAA35, NAB2, NACC2, NANOS1, NAP1L1, NAP1L4, NATD1, NBPF3, NCBP3, NCF2, NCOA4, NCOR2, NCS1, NDRG1, NDST1, NDUFA1, NDUFA6, NDUFAF2, NDUFB1, NDUFB3, NECTIN1, NEK2, NEK6, NET1, NFATC1, NFATC3, NFE2L3, NFKBIA, NFKBIE, NFS1, NFYB, NGF, NGFR, NHERF1, NHERF2, NHLH1, NHLRC4, NINJ1, NIPAL3, NKAIN1, NKD1, NKPD1, NKX2-3, NKX3-1, NLRP3, NMB, NMNAT1, NMT2, NODAL, NOL4L, NOL9, NOP14, NOS2, NOTCH1, NOTUM, NPPC, NPR2, NPR3, NPTX1, NPTX2, NPTXR, NR0B2, NR1D1, NR2F6, NR4A3, NR5A1, NRARP, NRG2, NRIP1, NRP1, NRP2, NSA2, NSDHL, NSG1, NT5C1A, NT5DC3, NTRK1, NUAK1, NUB1, NUDT16L1, NUFIP2, NUP37, NXNL2, NXPH3, NXPH4, NXT1, NYAP1, OAT, OGFR, OGFRL1, OIP5, OPRL1, OPTC, ORC6, ORMDL3, OSBPL2, OSBPL3, OSBPL9, OSGIN1, OSR2, OTOF, OTOP2, OTUB2, OTUD7B, OTULINL, OVGP1, OVOL1, OXCT2, OXT, P2RX1, P2RY2, P2RY6, PACSIN3, PADI2, PAFAH1B2, PAK1, PAK6, PALM3, PANX1, PAPSS2, PAQR3, PARP9, PASK, PBK, PBX1, PCDH1, PCED1A, PCGF5, PCGF6, PCK1, PCNP, PCTP, PCYOX1, PDCD10, PDE2A, PDGFA, PDGFB, PDGFRA, PDK1, PDLIM2, PDLIM4, PDPR, PDXK, PDXP, PER2, PERP, PFKFB3, PFKFB4, PGAP4, PGBD3, PGBD5, PGF, PGLYRP2, PHACTR1, PHC2, PHETA1, PHF10, PHLDA2, PHOSPHO1, PI4K2A, PIGY, PIK3AP1, PIK3R3, PIK3R5, PIKFYVE, PIM1, PIM3, PIMREG, PIP5K1C, PITPNA, PITX1, PITX3, PIWIL4, PKDCC, PKNOX1, PLA2G15, PLAU, PLCB2, PLCD3, PLCL2, PLCXD1, PLD2, PLD6, PLEKHA2, PLEKHA7, PLEKHB2, PLEKHG3, PLEKHO2, PLIN2, PLIN5, PLK3, PLK5, PLXNA2, PLXND1, PMEPA1, PMP22, PMPCB, PNMA1, PNMA2, PNMA3, PNPLA2, PNPLA3, PODXL, POGK, POGLUT2, POLR1C, POLR1G, POLR2A, PON2, POP1, POU2F1, PPARA, PPARGC1B, PPIF, PPM1J, PPP1R12B, PPP1R13B, PPP1R16B, PPP1R2, PPP1R27, PPP1R3C, PPP1R3G, PPP1R7, PPP1R9B, PPP2R2C, PPP3CC, PPTC7, PRDM1, PRDM11, PRDM16, PRDM6, PRELID3B, PRIMA1, PRKAG2, PRKCD, PRKCE, PRKCH, PROS1, PRPS1, PRR35, PRR5, PRR5L, PRSS8, PRUNE1, PRXL2B, PSAPL1, PSMA3, PSMA6, PSMC6, PTGDR2, PTGES, PTGR3, PTGS1, PTH1R, PTMA, PTP4A2, PTPN1, PTPRE, PTPRH, PTS, PTTG1IP, PVALEF, PWWP2A, PWWP2B, PXK, PXYLP1, PYROXD2, RAB11FIP1, RAB11FIP2, RAB11FIP4, RAB18, RAB20, RAB31, RAB33A, RAB36, RAB37, RAB40C, RAB8B, RAC2, RAD9A, RAET1G, RAG1, RAI1, RALA, RALB, RALGDS, RALGPS2, RAP1B, RAPGEFL1, RARA, RASA2, RASA3, RASD1, RASD2, RASGRP1, RASL11A, RASL12, RASSF2, RASSF3, RASSF4, RASSF5, RASSF8, RBBP6, RBIS, RBM14-RBM4, RBM24, RBP4, RCN2, RCOR1, RCOR3, RELT, RET, RFLNB, RFTN1, RGS10, RGS19, RGS3, RGS9BP, RHBDL1, RHBDL3, RHOA, RHOB, RHOBTB3, RHOF, RHOQ, RHOU, RHOV, RHPN2, RIN1, RIOK3, RIPK4, RIPOR2, RMC1, RMND5A, RND1, RNF103, RNF112, RNF14, RNF141, RNF152, RNF19B, RNF223, RNF4, RNF44, RPL23A, RPL27A, RPL5, RPL6, RPL7, RPL9, RPP30, RPRD1A, RPS4X, RPS6, RPS6KL1, RPS7, RPS8, RREB1, RRM2, RRN3, RRP1B, RRP9, RSL24D1, RTL10, RTN2, RTN4R, RTN4RL1, RTN4RL2, RUNX3, RWDD4, RXRA, S100A14, S1PR2, S1PR3, S1PR5, SAA1, SACK1G, SACM1L, SAP18, SAP30L, SAPCD2, SAR1B, SAT2, SATB2, SAXO2, SBK1, SBNO2, SBSN, SCAF4, SCARF1, SCD, SCN1B, SCN5A, SCNN1A, SDC1, SDC3, SDC4, SDHD, SDS, SEC14L2, SEH1L, SELENOT, SEMA3B, SEMA3F, SEMA3G, SEMA4B, SEMA4C, SEMA4D, SEMA5B, SEMA6B, SEMA7A, SERBP1, SERPINA1, SERPINA3, SERPINB6, SERPINB9, SET, SETD1B, SFPQ, SFRP1, SGO1, SH2B2, SH2B3, SH2D3C, SH2D5, SH2D7, SH3BGRL, SH3BP1, SH3BP2, SH3BP5, SH3PXD2A, SH3TC1, SHB, SHC3, SHISA2, SHISA4, SHISA7, SHISAL1, SHOX, SIAH2, SIAH3, SIK1, SIN3B, SIRPA, SIRT7, SIX1, SIX2, SIX4, SKAP2, SKI, SKIC8, SKOR1, SLBP, SLC10A3, SLC11A2, SLC12A6, SLC12A8, SLC16A1, SLC16A3, SLC16A6, SLC17A7, SLC1A1, SLC22A3, SLC22A4, SLC22A5, SLC25A1, SLC25A12, SLC25A22, SLC25A24, SLC25A37, SLC25A42, SLC26A6, SLC2A1, SLC2A11, SLC2A4, SLC30A1, SLC30A4, SLC34A2, SLC35D2, SLC35F6, SLC37A1, SLC37A3, SLC38A3, SLC39A14, SLC43A2, SLC44A1, SLC45A1, SLC45A3, SLC45A4, SLC4A11, SLC5A10, SLC66A3, SLC6A6, SLC6A8, SLC7A4, SLC7A5, SLC7A6, SLC8B1, SLC9A1, SLCO4A1, SLFN5, SLITRK4, SLU7, SMAD3, SMAD7, SMAGP, SMDT1, SMIM10, SMIM3, SMOX, SMTNL2, SNAI1, SNAI2, SNAPC2, SNCAIP, SNCB, SNN, SNRK, SNRNP40, SNRPA1, SNRPD1, SNRPF, SNRPG, SNX2, SNX24, SNX33, SNX4, SNX9, SOCS1, SOCS3, SORBS3, SOX11, SOX18, SOX7, SOX8, SOX9, SP100, SP140L, SPACDR, SPATA13, SPATA2L, SPC25, SPDEF, SPECC1, SPNS2, SPOCD1, SPON2, SPRED2, SPSB1, SPTBN1, SRC, SREBF1, SRRM3, SRSF1, SRSF3, SRSF8, SRXN1, SS18L2, SSBP3, SSH1, SSTR5, ST3GAL1, ST6GALNAC4, STAB1, STAC, STAC2, STARD10, STARD5, STC1, STC2, STEEP1, STING1, STK11, STK24, STMN3, STMP1, STN1, STX16, STX1A, STX8, SUGP1, SUMO1, SUSD2, SUSD6, SYNE3, SYNGR1, SYNJ2, SYNJ2BP, SYNM, SYNPO, SYPL1, SYT12, SYT13, SYT5, SYT7, TACC1, TACC2, TACR2, TADA2B, TAL1, TAMALIN, TANGO2, TAOK3, TARS3, TAS1R1, TATDN1, TBC1D10A, TBC1D15, TBC1D2, TBCA, TBKBP1, TBX1, TBX15, TBX2, TBX21, TBX3, TBX5, TBXA2R, TCAP, TCF7, TCF7L2, TCFL5, TDRKH, TEF, TEKTIP1, TESK1, TEX2, TFAP2C, TFCP2L1, TFDP2, TFEB, TGFA, TGFBR3, TGM2, TH, THAP12, THBD, THBS2, THEM4, THPO, THRA, TIA1, TIAM1, TIAM2, TICAM1, TIFA, TIGD3, TIMM17A, TIMP2, TIMP3, TIPIN, TJP1, TLCD3A, TLE1, TLE3, TLR2, TLR9, TLX1, TMBIM4, TMC6, TMCC3, TMCO1, TMEM120B, TMEM121, TMEM121B, TMEM126B, TMEM131L, TMEM150A, TMEM200B, TMEM215, TMEM231, TMEM50B, TMEM52, TMEM64, TMEM92, TMIE, TMPRSS6, TMSB4X, TMT1B, TMUB1, TNFAIP2, TNFRSF11A, TNFRSF19, TNFRSF1A, TNFRSF1B, TNFRSF8, TNIP1, TNK1, TNK2, TNS1, TOB1, TOB2, TOGARAM2, TOP2A, TOR1AIP1, TP53BP2, TP53I11, TPM3, TPPP, TPRA1, TPRG1L, TPRKB, TPRN, TRAF1, TRAPPC13, TRAPPC6B, TREH, TRIM11, TRIM25, TRIM47, TRIM62, TRIM63, TRIM7, TRIM8, TRIP4, TRPA1, TRPC6, TRPM3, TSC1, TSC22D3, TSEN54, TSFM, TSHZ1, TSKU, TSLIG1, TSPAN14, TSPAN5, TTBK1, TTC23, TTC7A, TTC9, TUB, TUBA4A, TUBB1, TUBB2B, TWF2, TWIST2, TXNDC15, UAP1L1, UBA3, UBALD2, UBB, UBE2B, UBE2E1, UBE2R2, UBE2V2, UBL3, UBL4A, UBTD2, UBTF, UBXN2A, UEVLD, UGDH, UGGT2, ULBP1, ULK1, UNC119, UNC93B1, UNCX, UNKL, UPF1, UQCC1, UQCC4, UQCC5, UQCRB, UQCRH, USH1G, USHBP1, USP12, USP16, USP2, USP3, USP35, USP7, USPL1, UXS1, VASH1, VASN, VCPIP1, VEGFA, VEZF1, VIPR1, VMA22, VPS26C, VRK1, VSIG10, VSIG10L, VSIR, VSX2, VWF, VXN, WASF3, WBP4, WDR12, WDR41, WDR43, WDR53, WDR82, WFIKKN2, WNT1, WNT11, WNT16, WNT3A, WNT4, WNT7B, WNT9A, XPA, XRCC5, YPEL2, YPEL5, YTHDF1, YWHAQ, ZBED4, ZBTB1, ZBTB21, ZBTB24, ZBTB38, ZBTB4, ZBTB42, ZBTB43, ZBTB46, ZBTB48, ZBTB7A, ZBTB7B, ZC2HC1C, ZC3H12A, ZCCHC10, ZCCHC14, ZCCHC2, ZCCHC24, ZCCHC8, ZDHHC22, ZFAND2A, ZFP36, ZFP36L2, ZFP92, ZIC2, ZKSCAN2, ZMIZ1, ZMYM5, ZMYND11, ZNF174, ZNF185, ZNF251, ZNF267, ZNF276, ZNF296, ZNF354B, ZNF367, ZNF395, ZNF436, ZNF441, ZNF469, ZNF488, ZNF529, ZNF629, ZNF669, ZNF703, ZNF792, ZNF823, ZNRF1, ZSCAN2, ZYG11A
